Source: Rummagene, which extracts columns of genes from supplementary tables. Genes are given as human symbols even where the study used another organism, and not in the table's order.

Genes (10): LTBP4, ATP6V0A2, ALDH18A1, PYCR1, ELN, EFEMP2, RIN2, GORAB, ATP7A, FBLN5
Column: v1.xml-Table_1-Gene

Paper: PMC4108164
